Paper: PMC11140244
Gene lists read by software from the paper's tables and supplementary files (Rummagene). Names were converted to human gene symbols, whatever the organism studied; row order is not kept.

Column: jla-13-166-s002.xls-jla-13-166-s002-Supplementary_Table_2_Primer_sequences_for_quantitative_real-time_polymerase_chain_reaction_analysis_of_lipid_metabolism_enzyme_gene_expression
Genes (10): MAP1LC3B, FASN, ACAT1, GAPDH, FUNDC1, PRKN, CAP1, BNIP3, LIPA, PINK1
